Paper: PMC6801522
Source: Rummagene, which extracts columns of genes from supplementary tables. Genes are given as human symbols even where the study used another organism, and not in the table's order.

Column: ijerph-16-03507.nxml--Kansei
Caption: and “no assistant is next to the dental unit” (E16A37). The cross-loadings included in **Table 5**  Cross-loading of significant healthscape attributes on Kansei (p < 0.01)E3AttireA7K19K20K4K11K15K17K3K2K16K12K8K13K9K18K6K5K10K1K14K7
Genes (14): KRT9, KRT18, KRT3, KRT4, KRT19, KRT16, KRT15, KRT7, KRT17, KRT20, KRT10, KRT5, KRT14, KRT1
